Source: Rummagene, which extracts columns of genes from supplementary tables. Genes are given as human symbols even where the study used another organism, and not in the table's order.

Genes (7): ARPC2, AAMP, SANBR, ADCY3, MTMR3, ITGB6, PIM3
Column: medi-104-e46678.nxml-Table_1-Gene

Genes (36): TNS1, SLC9A2, MTMR3, SANBR, PIM3, CXCR1, AAMP, CXCR2, VIL1, HSPD1, HORMAD2, CCNA2, BIN1, DPP4, MANBA, IFIH1, GPBAR1, ASCC2, CTDSP1, TMEM182, ARPC2, ELAC1, GK3, ADCY3, ITGB6, RAB11FIP5, RUFY4, XBP1, PAPOLG, PEX13, NF2, BBS12, COPS9, CATIP, FEV, CCNT2
Column: medi-104-e46678-s001.xlsx-Sheet1-Table_S1_The_utmost_results_between_49_tissue_gene_expression_data_and_UC_GWAS; medi-104-e46678-s001.xlsx-Sheet1-Unnamed_1

Genes (301): TUFM, OTUD3, NIP7, ANKRD65, USP4, ARL3, EIF3C, JAG2, PIM3, NPEPPS, SACM1L, FAM240C, GPSM1, RETREG3, UPK3BL1, LRCOL1, GAB2, TSPAN31, ZFP90, DUS4L, HHEX, NNMT, YDJC, DPEP2, ACTR1A, NKIRAS2, AAGAB, NUSAP1, ARPC2, INHBE, LAT, CCNL2, MST1, KCNIP2, NAGLU, CFAP251, FSCN1, BLTP1, ZMAT5, ATP6V0A1, TNFSF15, KRT24, SLC22A4, GPR35, UBAC2, ZNF664, USP36, INTS15, RMI2, CLN3, EFR3B, TRIM62, ATL3, THBS3, GNA12, CXCR4, ADCY3, DNMT3B, RBM17, IRF6, ZGLP1, GSG1L, COMMD7, GPR18, NICN1, RRP12, APOBEC3A, CACNA2D2, TMBIM1, TRIM8, ASPN, PSMD3, TPD52L2, TFR2, SLC26A6, EGFL7, ATG5, GSDMB, COPZ2, SOX18, IP6K2, RTEL1, TMEM54, FRAT1, LIF, FBXL20, HMGXB4, TBKBP1, VAT1L, CSF3, PARP10, PAFAH2, JAK2, DAGLB, IRF3, RAB29, CCDC186, ENTR1, PPP1R1B, SPDYE16, NSL1, MMEL1, LTK, KLHDC8B, ITGB6, TARS2, XPO6, PSD, SLC68A1, CBLL1, IRF5, BOLA2, IQGAP1, CFDP1, C4BPA, SGF29, ZDHHC11, CCDC116, DLD, ME2, MAPKAPK3, CERS2, INKA1, TBX6, COASY, VSIR, ACAP3, NPIPB6, MBD6, MXRA8, ECM1, GINS1, EFCAB8, SLC22A5, TMEM127, TTC34, SLC9A3, MOB3C, FADS1, NOL4L, SF3B4, HCN3, TRAIP, WNT4, SH3BP1, P4HA2, SLC30A7, RBM19, NFATC2IP, NPIPB12, DAG1, IPPK, TSPO, PRKAR2A, OTUD7B, BSN, CDC73, NBEAL2, NQO1, AMT, MRPL10, SBK1, NUCKS1, ECM2, RPAP1, TCTA, GRID1, ATAD3C, DAP, ZNF300, NDUFAF1, JARID2, SMARCE1, GSDMA, TM9SF4, NXPE1, TMEM89, ABCC2, LNX2, STAC2, SULT1A1, ESPN, HORMAD1, TRAF2, CCR1, SYNGR1, SH2B1, SH3YL1, ENTPD7, GPR132, UBA7, EIF5AL1, NOTCH1, CDH1, ORMDL3, P4HTM, NPIPB9, CAVIN1, PER3, CD2BP2, OPRL1, GSDMC, TMA7, TMEM259, GNAI2, DALRD3, RGS19, PNKD, LPXN, RBM6, SSU72, CASC3, GBA1, IRAG1, APH1A, INPP5E, COQ8A, MST1R, SLC41A1, ADRA1B, SLC9B1, GPX1, CDHR4, SULT1A2, CHTF8, IL23R, IARS1, CWC22, IL33R, IP6K1, NPIPB7, MINDY1, RGS14, QRICH1, AAMP, EIF3CL, BRK1, CEP43, INTS11, PM20D1, TNFRSF18, IQCN, PGAP3, RPRD2, CIMAP1B, NARS2, LIME1, MTMR3, TMED5, SRPK1, FCHO1, PLCH2, TULP1, IL24, KIF7, SV2A, NFKB1, RNF123, RBM22, PRKCB, INAVA, LIPG, SLC60A2, TRIP6, RPP25, ATAD3A, DYNLT5, CCDC92, MED1, CISD1, NRN1L, IL18R1, SFMBT1, KCNK9, CHST12, DYRK2, TTLL10, JMJD7, RAD50, PLA2G15, TNFRSF6B, ARMC12, ATAD3B, FAM219B, BRD3, ATP2A1, UFSP1, IL12RB2, GPR37L1, ZNF771, SUFU, SANBR, OSM, USP19, SCAF1, ZNF764, C3orf62, CCDC50, AANAT, SEPTIN1, SRXN1
Column: medi-104-e46678-s001.xlsx-Sheet2-Table_S2_The_fusion_results_between_colon_gene_expression_data_and_UC_GWAS

Genes (303): ESPN, NPEPPS, CXCR4, JAK2, KLHDC8B, CACNA2D2, SH2B1, ZNF300, COPZ2, ATAD3A, OTUD3, CSF3, TTLL10, ABCC2, TRIM8, TARS2, TNFRSF18, TMED5, BRK1, GPX1, EGFL7, DAP, TMEM54, NPIPB9, SFMBT1, LTK, GBA1, FAM219B, NICN1, LNX2, GINS1, GPR132, CCNL2, PSMD3, UPK3BL1, MMEL1, RBM17, ATP2A1, GPSM1, SEPTIN1, ENTPD7, MBD6, XPO6, IL23R, ITGB6, RTEL1, SGF29, CISD1, RPRD2, HHEX, TNFRSF6B, SLC30A7, KIF7, SBK1, OPRL1, DPEP2, NRN1L, CFAP251, GSDMC, DALRD3, ACTR1A, APOBEC3A, NUSAP1, SSU72, OSM, STAC2, NAGLU, C3orf62, RPAP1, GNA12, CERS2, HMGXB4, ATL3, SULT1A2, CFDP1, DNMT3B, RETREG3, UBAC2, P4HA2, SMARCE1, NARS2, CCDC50, JAG2, TCTA, ZFP90, SRPK1, TUFM, IL18R1, CCDC116, PGAP3, CHTF8, EIF3CL, GAB2, MOB3C, IRF3, TBX6, AANAT, P4HTM, CWC22, RBM22, SACM1L, ATAD3B, TRAF2, NNMT, MST1R, TRAIP, GNAI2, SLC22A4, RBM19, RAB29, TBKBP1, UBA7, LRCOL1, EFR3B, PIM3, BRD3, ANKRD65, CAVIN1, COMMD7, TMEM259, SYNGR1, ASPN, RGS19, GSDMB, PSD, TMA7, DYNLT5, HCN3, IL33R, SLC22A5, ENTR1, IRAG1, TSPO, USP36, AAMP, CD2BP2, SH3BP1, LIF, PNKD, TRIP6, CHST12, NXPE1, LPXN, SULT1A1, SH3YL1, COQ8A, USP4, PER3, IQCN, GSDMA, MED1, YDJC, TULP1, DAG1, NBEAL2, IQGAP1, PARP10, RAD50, TRIM62, PRKAR2A, NKIRAS2, DYRK2, INTS15, GRID1, PM20D1, EFCAB8, AAGAB, ATG5, PLCH2, RPP25, PLA2G15, CDHR4, SV2A, SCAF1, RGS14, APH1A, LIPG, FCGR2C, ZNF664, SLC9A3, NIP7, FCHO1, ZMAT5, AMT, INTS11, PRKCB, NPIPB6, VSIR, POLR2J3, CIMAP1B, HORMAD1, NOTCH1, NFATC2IP, SUFU, EIF5AL1, FRAT1, IP6K1, BOLA2, JARID2, TMEM89, ARL3, PPP1R1B, KCNIP2, IL24, GSG1L, CLN3, NPIPB12, ECM1, C4BPA, MXRA8, SANBR, INHBE, QRICH1, IARS1, ACAP3, NSL1, CCR1, TPD52L2, PAFAH2, FADS1, TFR2, JMJD7, SOX18, FBXL20, IL12RB2, COASY, SRXN1, CASC3, DLD, TTC34, DUS4L, OTUD7B, LAT, RMI2, ATAD3C, ZDHHC11, RRP12, USP19, INKA1, THBS3, TMEM127, ARMC12, NFKB1, ECM2, VAT1L, GPR18, GPR37L1, GPR35, IRF5, SLC41A1, SLC60A2, CCDC186, INPP5E, BLTP1, SLC68A1, NOL4L, MRPL10, FSCN1, WNT4, NPIPB7, IPPK, TNFSF15, IRF6, ZNF764, SLC26A6, UFSP1, CBLL1, LIME1, KRT24, BSN, EIF3C, MST1, IP6K2, TM9SF4, ZGLP1, KCNK9, NQO1, ORMDL3, ME2, RBM6, MTMR3, INAVA, CEP43, TSPAN31, SPDYE16, CDC73, NDUFAF1, RNF123, MAPKAPK3, ZNF771, TMBIM1, ADCY3, MINDY1, ARPC2, SF3B4, DAGLB, CCDC92, FAM240C, SLC9B1, ATP6V0A1, CDH1, ADRA1B, NUCKS1
Column: medi-104-e46678-s001.xlsx-Sheet2-Unnamed_1

Genes (756): CIART, CXCL5, RTP5, NCR3, PLEKHH3, IL19, RSL1D1, SKIC2, DBI, RNF39, PSMD3, SLC44A4, ARHGAP9, COL11A2, RMI2, IAH1, TNP2, TRAPPC3L, DAGLB, DAG1, BTNL2, SLC16A10, LZTFL1, RPAP1, MAPK3, ATAD3C, SERBP1, RAD54L2, IHO1, MPP4, TSPO, NKX2-3, ZFP90, DEMA1, NARS2, SFMBT1, CCDC18, ATP6V1G2, UQCR10, PLPP3, TMCO4, PLA2G2E, OR10Q1, ZNF365, NICN1, DOK2, CCL11, CFDP1, DUSP16, RPP25, HSPA1A, MMEL1, WDR6, TOR3A, IL18R1, PEX3, FYCO1, INPP5E, GOLPH3L, TMEM9B, PLA2G2D, NEUROD2, NELFE, P4HTM, SEPTIN1, IL20, DDR1, LY6G6C, PGBD1, ASTL, PTCH1, MUC22, ATP2A1, MOB3C, QARS1, TNRC18, PRRT1, HLA-B, TRIP6, CCNE1, HLA-DQB1, SPNS1, C1orf54, MDH2, TRIM40, CDK12, VPS37C, TNFRSF18, SKAP1, XPO6, TAP2, CATIP, GNAT1, PFKFB4, INSIG2, RBM5, FCRLB, HSPA6, CTSK, DNMT3A, EFNA1, PIM3, RANBP10, CUTC, TNFRSF9, REXO2, PTPRC, TARS2, ATP6V0A1, CCDC92, CUL5, BIN1, ACTR1A, IL24, SLC41A1, HAVCR1, CLBA1, SATB2, PDLIM4, CASC3, MSC, PDE4A, SEC16A, SH2B1, SEMA3F, CDKN1A, DYRK3, HBEGF, LY6G6F, LY6G6D, KRT10, TOP2A, ITPKA, ASCC2, SLC6A7, SELE, GPSM1, HEMK1, RHBDF2, ZBTB12, ALS2, RORC, RNASET2, SATB1, IL33R, HDAC7, MMP10, PLCG2, PGAP3, PGLYRP2, ZKSCAN3, TCTA, GSDMB, NFE2L1, LPP, BRD2, PFDN6, CYTH1, CCNT2, MMD2, RNF186, DDX28, BCL2L12, IL17REL, TMBIM1, CIMIP7, B3GALT6, MRPL20, IL10, TNIP1, MED1, MAMDC2, WHR1, BRD3, RUFY4, CDCA4, NDUFAF1, LAMB1, MAP3K8, TUFM, CELSR3, ZPBP2, CBX1, MTMR3, CAMKV, KLF2, MSL1, THBS3, CXCR2, TRIM39, CERS2, SLC12A9, AMT, GPSM3, KIF3B, RGS14, RNPEPL1, JAK2, DALRD3, PRDM1, GPX4, ACHE, NFAT5, ENTREP3, NOS3, LHFPL5, BAG6, FOXP1, TBX21, SLC34A1, PLAGL2, MICA, TNXB, MANBA, NUSAP1, IPPK, FCGR2A, RTF1, ZNF362, NFKBIL1, SNAPC4, ZGPAT, PRXL2A, CALHM5, DUSP2, PSORS1C1, ORAI2, A3GALT2, TMEM67, IL23R, DUSP28, NEURL1, COMMD7, RAB29, NUCKS1, ZNF831, TTLL8, SRRT, IP6K2, STAT5B, SMARCE1, LTF, NOTCH4, IL21, CUL2, CLIC1, FKBPL, ARPIN, CREM, PPP6R2, ERRFI1, RIBC2, APEH, USP36, RARA, KIF5A, HSPA1B, UBA7, GFOD2, DPEP2, RCL1, SEPHS2, AURKAIP1, PDE1A, NXPE4, EHMT2, HLA-DQA1, OTUD3, MSH5, TAS1R3, PARP10, SLC68A1, PRXL2B, GLI1, STAT4, GAB2, LITAF, UBE2L3, TYMP, AIF1, HOXA13, DPH5, OR5B17, GDPD3, OR10W1, ESPN, CACNA2D2, RING1, ARAP2, STAT5A, HLA-DPB1, CISD1, AMIGO3, LYRM7, TM9SF4, HORMAD1, PIGR, GNA12, NXPE1, KDELR2, PUSL1, CD82, NAT8, KRT222, ANKRD65, NOL4L, RBM6, TMEM170A, PRDM4, ECM1, FADS2, SRPK1, CTCF, TRIM15, ACMSD, FIRRM, CDHR4, IL2, NCKIPSD, PBX2, ELAC1, ASXL1, TAB1, GSPT1, FUCA2, PMPCA, TSPAN14, TICRR, ZNF764, DDAH2, TNPO3, CH25H, PUS10, MAPKAPK2, ORMDL3, ZBTB46, LY6G6F-LY6G6D, LKAAEAR1, GPR25, PEX13, PM20D1, ITGAL, GPR35, GPANK1, SMIM3, CCHCR1, TRIM31, MIER1, CCNY, PHC2, FOXO1, SMAD3, CCNL2, MED24, LOC400499, TMEM258, IL1R2, POM121L2, ZMAT5, GPR18, KCNH5, NFKBIE, KRT24, PRKCB, ZNF771, ADCY3, INHBE, PNPLA1, OSM, FILIP1, TMED5, RPL3, PF4, ZNF664, ASCL3, DLD, PSKH1, COMMD1, ARFRP1, CEP43, CEACAM21, CD274, PRKD2, TACC1, KIF21B, RGS19, HLA-DRA, LSM2, IKZF3, OR5V1, C1orf141, TTC34, NOB1, OSMR, TNFRSF6B, RNF123, TMEM163, CAMKK2, SLC60A2, IL18RAP, SMAD4, IMPDH2, HLA-A, STMN3, WWP2, USP34, NPEPPS, DVL1, RTEL1, LGALS1, KIF4B, GMEB2, SULT1A1, DAP, LST1, DUS2, HLA-F, YDJC, TRIM10, SLC30A7, FBXL18, LPXN, FCER1G, TRAIP, IRF6, ADAD1, ITGB6, SCNN1D, LAMB2, ARIH2, VWA7, PRPF3, OR5B3, PPT2, CIITA, PDHB, GPC1, SHISA5, ZSCAN12, GMPPB, CLN3, IP6K1, VWA2, PLEKHO1, CARD9, HSPA1L, NAGLU, SULT1A2, CXCR6, TBC1D10B, ABHD16B, CAMSAP2, TSBP1, ACTB, PSORS1C2, ANKMY1, NRN1L, CCL2, ZSCAN31, TMEM240, ATF6B, GRINA, NCOA1, THRA, INSL4, PSEN2, GSDMA, ASCL4, NRIP3, CARMIL2, IRF3, CDC6, POLR1H, TM9SF2, CD19, SYNGR1, MPI, LSP1, RABEP2, SIRAL2, KRTCAP2, ARNT, SGF29, INAVA, PPP1R1B, SLC25A20, CD28, OR5B2, USP19, BCAT1, SLC26A6, ZNF750, PNMT, BAK1, HLA-DRB5, SLC30A1, SLC9A4, NOTCH1, PTPN2, HLA-DRB1, TNF, ITGB3, SLC22A4, ACAP3, REEP3, PNKD, COX5A, CDSN, IRF1, SCNN1B, POU5F1, DNAJC5, SCN4B, CSRNP1, REL, IRGM, TOM1, EMSY, HOXA11, CFB, PNPO, IRF5, BICD2, SLC2A4RG, ME2, SNX11, TCAP, TNFSF15, ACOXL, FADS1, APOBR, HLA-DOB, FEN1, KLHDC8B, MICB, ERBB2, IGFBP4, OIP5, ENTR1, BLTP1, FDX2, DNMT3B, MYL2, KRI1, CENPO, INTS11, KRT28, ADO, PRKAR2A, DXO, HCK, IL27, UBE2J2, IPMK, AGER, HSD17B8, FCGR3A, TMEM278, MST1R, NFATC1, SUFU, MYL11, ANP32E, BSN, SLC25A28, MAP3K19, CD2BP2, SESN1, CHFR, GTF2H4, CACNA1S, RTP3, SAPCD1, ZMIZ1, RAPGEFL1, HLA-G, FCAMR, NCR3LG1, ARPC2, IL12RB2, TMEM89, ZNF48, AAMP, HELZ2, BACH2, NR5A2, NFKB2, C3orf62, BRK1, GPAT2, TET2, UFSP1, HLA-DOA, C2, VARS1, TCF19, NFATC3, TRIM26, TCHH, APOA2, OCM, RASAL3, S1PR5, RPTN, LTK, COX15, POFUT1, THADA, PARK7, SERINC5, OPRL1, MYRF, NPIPB8, PRMT1, CORO1A, CEP170B, MST1, RHOA, COL7A1, PWP1, DLEU7, ATG4D, NFATC2IP, C3orf18, OR2B3, TRAF3IP2, CHP1, MTX1, C11orf71, TBKBP1, NUPR1, IL26, PLA2G5, SMC1B, ALKAL2, CCRL2, THAP12, TRIM39-RPP21, CRTC3, CTSS, VARS2, ZFP36L1, TRIM8, C2orf78, TNS4, STAT3, CPTP, CATSPER3, H3-4, USP4, CABP7, UBAC2, OR2H2, GPX1, SCAF1, CSF2, TEX264, ITPR3, SANBR, RNF216, STON1, LTA, SACM1L, HLA-DMA, RPRD2, NFKB1, LRRC3C, LIME1, GPBAR1, STARD3, MIEN1, TRMT9B, AMZ1, SOCS1, PRR5, INSL6, NUTF2, DNLZ, CALHM1, MAP1S, CALHM6, NKAPL, ZFP91, ATAD3B, RBMS1, FBXL20, ATAD3A, SMAD2, TRIM46, RXRB, FAM240C, P4HA2, GPR132, FCMR, BRD7, SLC7A6OS, REV3L, MKNK1, PIK3R1, GABBR1, VWA1, ANKRD55, RBM7, GFPT2, CCDC63, SSU72, HMGXB4, QRICH1, APH1A, GHDC, DCTPP1, RPP21, LMAN2, CUEDC2, KCTD13, KCNH7, RAC1, GPR183, TNFRSF14, SLC26A3, SETDB1, AQP12A, SBK1, SLC29A4, C6orf47, KPNB1, DSE, SENP6, MXRA8, SLC22A5, THEM5, CPSF3, ZFP57, ZGLP1, CSF3, ZSCAN23, P3H4, CAMK2A, MON1A, HORMAD2, HLA-C, VAMP3, MUCL3, MPIG6B, CAVIN1, ACD, ATXN2L, SFTA2, RNF5, CARD11, IFNG, ARL3, ENTPD7, COPZ2, SLAMF7, FAM216B
Column: medi-104-e46678-s001.xlsx-Sheet3-Table_S3_The_candidate_genes_identified_by_MAGMA

Genes (756): FADS2, CYTH1, KDELR2, PRKD2, GPC1, TNFSF15, ZNF362, ESPN, ZNF664, PHC2, C2orf78, SULT1A1, TOP2A, RMI2, RBMS1, DNAJC5, SYNGR1, GPR35, THADA, HORMAD1, MED24, GDPD3, IP6K1, LHFPL5, CXCR6, IGFBP4, OR10Q1, KCTD13, PTCH1, DAGLB, GNAT1, TNF, RGS19, SLC2A4RG, ASCL4, SSU72, S1PR5, A3GALT2, BRK1, IFNG, KRT24, CCL2, AURKAIP1, COL11A2, SFTA2, OR10W1, OR5B17, STAT3, BICD2, CAMK2A, ITGAL, CUL2, SLC16A10, DDX28, CISD1, PFDN6, STAT5A, SLC22A5, GRINA, APOBR, MPI, CALHM1, CXCL5, NCR3LG1, ZFP36L1, PSEN2, TRIM46, LIME1, TNPO3, EMSY, RPRD2, FBXL20, IL2, COX15, PSKH1, LAMB1, MMD2, MAMDC2, MDH2, PLPP3, PPP6R2, SH2B1, AMT, VWA2, TOM1, DLEU7, ADRA2B, FILIP1, TRAIP, TNS4, GNA12, TRAPPC3L, IL10, SLC25A28, RNF123, DDR1, CIART, LMAN2, HLA-A, ENTREP3, EHMT2, ATG4D, LY6G6F, DXO, RNPEPL1, FUCA2, FEN1, MYRF, KLF2, MPIG6B, MSL1, PRRT1, TNFRSF6B, SEPTIN1, DNLZ, IL20, DPH5, SLC22A4, SLC60A2, DYRK3, NFKBIL1, ACTB, TSPO, ATAD3A, TRIM40, RHOA, MSC, HLA-F, HAVCR1, BIN1, REXO2, KRTCAP2, RNF186, MICA, TTC34, HLA-DRA, HBEGF, COMMD1, JAK2, MON1A, THEM5, ARFRP1, CAST, PRXL2A, RANBP10, IL12RB2, CATIP, ECM1, SAPCD1, ALKAL2, ACAP3, LCOR, HLA-DMA, RARA, CAVIN1, TRIM31, CDKN1A, NARS2, TMEM240, RPTN, THRA, IRF6, RASAL3, IL33R, COL7A1, CHP1, IL18RAP, CALHM6, ASCL3, DNMT3B, HSD17B8, FAM216B, SELE, DNMT3A, NELFE, CASC3, RBM6, STAT4, IP6K2, SLC68A1, PSMD3, CACNA1S, P4HTM, FCGR3A, IL17REL, QRICH1, SRRT, FCER1G, KRI1, GTF2H4, TMED5, TMEM278, NCR3, FCAMR, C3orf18, CARD9, MST1R, THBS3, SNAPC4, CUTC, SMAD3, LTK, LGALS1, MMEL1, SLC9A4, RUFY4, ZKSCAN3, RPAP1, SCAF1, KRT28, TMEM9B, ZPBP2, PLCG2, CBX1, PTPN2, ERBB2, ZGPAT, SLC34A1, MAP3K19, C1orf141, ADCY3, USP36, IL18R1, TYMP, SLC29A4, ARNT, ATAD3C, VWA1, ACTR1A, APEH, CLBA1, GOLPH3L, ZBTB46, C1orf54, PNKD, TMEM170A, CD19, TACC1, AMIGO3, SCN4B, BSN, VAMP3, ZSCAN31, FDX2, LPXN, APOA2, PLEKHO1, CCNL2, TRIM39-RPP21, TNFRSF18, ENTR1, PIM3, NFATC3, NFATC2IP, PNPLA1, IL27, HLA-DQA1, GPR132, LY6G6C, CCL11, B3GALT6, CD274, LPP, BAG6, KIF5A, ZGLP1, IL23R, PGLYRP2, THAP12, RPL3, NUSAP1, BACH2, POFUT1, CCRL2, KCNH7, FCGR2A, ZNF365, ANKRD65, RTEL1, RAC1, PLAGL2, CREM, PPT2, TNP2, TRAF3IP2, TBKBP1, HSPA1A, CDCA4, CAMSAP2, MED1, ASTL, FKBPL, TNXB, INTS11, CXCR2, STAT5B, SCNN1D, POLR1H, RAB29, CERS2, MAPKAPK2, STON1, NPEPPS, TICRR, MUC22, RTP3, TARS2, LSM2, RING1, STMN3, SLC30A7, HLA-G, NOB1, FADS1, TNFRSF14, FOXP1, CDK12, CTSS, SHISA5, PNPO, GPAT2, C6orf47, TSBP1, ATF6B, PTPRC, LST1, FCMR, ZFP57, SEMA3F, TRIM15, TTLL8, EFNA1, SPNS1, INPP5E, CFB, LITAF, CCDC18, SLC12A9, NOL4L, STARD3, RNF216, PEX3, NFKB1, RNF39, APH1A, C3orf62, TRIP6, SMAD2, DSE, MPP4, P3H4, MUCL3, MICB, SCNN1B, LTF, COPZ2, ASXL1, NCKIPSD, CCNT2, NFAT5, NPIPB8, NDUFAF1, KCNH5, BLTP1, WDR6, RIBC2, ZSCAN23, CSF2, AQP12A, PSORS1C1, SLAMF7, INAVA, SULT1A2, LAMB2, C2, PFKFB4, PF4, OR5B3, HEMK1, PLA2G2E, HMGXB4, ZFP91, DOK2, MMP10, NFATC1, OSMR, SBK1, DPEP2, LKAAEAR1, BRD2, SERINC5, NUTF2, GPSM3, CH25H, ATP6V0A1, CELSR3, TMEM67, TMCO4, ANKMY1, TBX21, GPX4, GPR25, OCM, CD2BP2, TCF19, HLA-DOB, NRIP3, XPO6, PNMT, ACMSD, RHBDF2, KLHDC8B, IRF1, SUFU, KPNB1, MANBA, CARMIL2, TET2, ZNF831, USP34, RBM5, IL24, GFOD2, CEP43, ITPKA, ADAD1, PDE4A, PLA2G2D, MAP3K8, ARIH2, CAMKK2, GSDMB, MRPL20, NEUROD2, HCK, MRPS21, NCOA1, TAB1, GPSM1, SOCS1, MIER1, NFE2L1, CPTP, ATAD3B, MYL11, TSPAN14, HLA-DOA, INSIG2, SLC30A1, LRRC3C, NOTCH1, ZNF764, CSF3, CUEDC2, PRKAR2A, CD82, GPANK1, IAH1, TNRC18, LSP1, PARP10, ZBTB12, ALS2, GFPT2, P4HA2, ADO, PLA2G5, AAMP, NKAPL, ZMIZ1, CIITA, GLI1, SEPHS2, PMPCA, TM9SF2, IHO1, NKX2-3, ACD, ATP6V1G2, ZMAT5, GSDMA, INSL4, OIP5, GPX1, CABP7, HLA-DQB1, IPMK, DAP, SLC7A6OS, NFKBIE, FYCO1, CUL5, PIK3R1, PUS10, TEX264, USP4, SMARCE1, CDC6, PPP1R1B, CSRNP1, ME2, RAD54L2, IRF3, HSPA6, OR5V1, DLD, UFSP1, RNASET2, SMIM3, INHBE, SRPK1, AMZ1, ZNF750, PRDM1, ELAC1, SNX11, UBAC2, GPR18, MYL2, RORC, H3-4, MIEN1, DUSP16, HELZ2, NFKB2, PM20D1, IPPK, HLA-DPB1, UBA7, SACM1L, HLA-DRB1, KIF4B, PRDM4, NUPR1, CENPO, MST1, BRD7, RABEP2, SCO2, KIF21B, GMEB2, TMEM163, RBM7, ITGB3, ABHD16B, IMPDH2, ITGB6, MAPK3, PRPF3, HLA-DRB5, IL26, SLC6A7, SLC44A4, ENTPD7, MOB3C, RCL1, CCNE1, NR5A2, ITPR3, PRR5, NOS3, BCL2L12, DUS2, PDLIM4, POU5F1, CEACAM21, NXPE4, SENP6, HSPA1L, ZFP90, MKNK1, PIGR, RSL1D1, SERBP1, CALHM5, IL19, DVL1, SIRAL2, PRMT1, OR5B2, POM121L2, RNF5, CHFR, TUFM, PSORS1C2, ZSCAN12, RGS14, NEURL1, TBC1D10B, LZTFL1, CCDC92, DEMA1, PRXL2B, ATXN2L, DUSP28, OPRL1, FBXL18, SFMBT1, PARK7, CACNA2D2, ATP2A1, MSH5, CD28, NICN1, RPP25, FIRRM, DBI, GPBAR1, ASCC2, OTUD3, TCAP, OR2H2, WWP2, DDAH2, SLC26A6, RTF1, GPR183, ZNF771, TCHH, SLC26A3, IL21, TRIM10, COX5A, ZNF48, CLIC1, HSPA1B, DALRD3, ARL3, ACOXL, VARS1, ANKRD55, SKIC2, H4C13, CAMKV, PDHB, LTA, PBX2, PEX13, WHR1, TRIM39, PLEKHH3, NRN1L, RAPGEFL1, GABBR1, SETDB1, CTCF, SESN1, CDSN, MTMR3, RPP21, REL, CCHCR1, ARPC2, KRT10, KRT222, TNIP1, SLC25A20, ACHE, LYRM7, SMAD4, AGER, NOTCH4, FCRLB, YDJC, RXRB, HORMAD2, KIF3B, ORAI2, UQCR10, TM9SF4, ARHGAP9, NAT8, HLA-C, GAB2, PDE1A, TAP2, CARD11, PWP1, DCTPP1, BAK1, SLC41A1, BTNL2, SMC1B, VPS37C, IRGM, TRIM8, MAP1S, UBE2J2, DUSP2, PGAP3, IRF5, OR2B3, GSPT1, NXPE1, UBE2L3, PUSL1, GMPPB, ARAP2, USP19, HDAC7, C11orf71, INSL6, HOXA13, PGBD1, CFDP1, DAG1, CORO1A, CEP170B, CATSPER3, TOR3A, BRD3, HOXA11, NAGLU, BCAT1, VWA7, SATB2, SANBR, SKAP1, MTX1, ERRFI1, OSM, HLA-B, SATB1, REV3L, TCTA, REEP3, ORMDL3, GHDC, PRKCB, CPSF3, CRTC3, CDHR4, TNFRSF9, VARS2, IL1R2, TMEM89, CCDC63, LY6G6D, CTSK, MXRA8, NUCKS1, TMBIM1, CCNY, CLN3, TRMT9B, AIF1, SGF29, IKZF3, SEC16A, COMMD7, TAS1R3, CIMIP7, ANP32E, TRIM26, TMEM258, FOXO1
Column: medi-104-e46678-s001.xlsx-Sheet3-Unnamed_1

Paper: PMC12727312
